Paper: PMC9816550
Source: Rummagene, which extracts columns of genes from supplementary tables. Genes are given as human symbols even where the study used another organism, and not in the table's order.

Column: 10462_2022_Article_10386.nxml--Community
Caption: 3. The keyword co-occurrence network features of the six sub-communities are described in Table **4**  Global network characteristics of sub-communitiesC1C2C3C4C5C6Global network
Genes (5): C2, C3, C4A, C5, C6
